Source: Rummagene, which extracts columns of genes from supplementary tables. Genes are given as human symbols even where the study used another organism, and not in the table's order.

Genes (29): HPRT1 MCOLN1 MCOLN2 MCOLN3 PGK1 PKD2 PKD2L1 PKD2L2 TRPA1 TRPC1 TRPC3 TRPC4 TRPC5 TRPC6 TRPC7 TRPM1 TRPM2 TRPM3 TRPM4 TRPM5 TRPM6 TRPM7 TRPM8 TRPV1 TRPV2 TRPV3 TRPV4 TRPV5 TRPV6
Column: 1471-2202-14-21.nxml--Gene_Name
Caption: (Life Technologies). This kit is intended for use with very small quantities of cDNA (**1**)  List of TaqMan gene expression assays (life technologies) used in the studyTRPA1TRPC1TRPC2TRPC3TRPC4TRPC5TRPC6TRPC7TRPM1TRPM2TRPM3TRPM4TRPM5TRPM6TRPM7TRPM8TRPML1TRPML2TRPML3TRPP2TRPP3TRPP5TRPV1TRPV2TRPV3TRPV4TRPV5TRPV6PGK1HPRT1

Paper: PMC3576292
